Paper: PMC10258561 (part 4 of 4)
Source: Rummagene, which extracts columns of genes from supplementary tables. Genes are given as human symbols even where the study used another organism, and not in the table's order.

Column: MSB-19-e11627-s004.xlsx-eGRN-gene_name
Caption: 1,411–6,742 enhancers, and 1,454–3,869 genes (Fig 1E, Appendix Fig S4A–C; Table 1 and Datasets **[Link]**)  Dataset EV3  Click here for additional data file
Genes (1142): AAAS AASS ABCB5 ABCC6 ABCE1 ABCG2 ABHD16A ABL2 ABRAXAS2 ACAD10 ACAT2 ACBD5 ACER3 ACIN1 ACOD1 ACTL6A ACTR10 ADAD2 ADAM8 ADAT2 ADH5 ADPRH ADPRS ADRB2 AEBP2 AFF1 AFG1L AK6 ALAD ALDH3B1 ALDOA ALG8 ALKBH1 ALYREF AMOTL2 ANAPC16 ANKRD33B ANKRD39 ANKRD49 AP1S2 AP4S1 APIP APOBEC3B APOBEC3C APOBR APOO ARAP2 ARHGAP22 ARHGEF19 ARHGEF6 ARID5A ARL5B ARL6IP6 ARMCX1 ARPC1B ARPC2 ARPC4 ARPIN ARRB2 ASAP2 ASB9 ASPHD1 ASRGL1 ASTL ASXL1 ATAD2 ATF3 ATF5 ATG3 ATP11C ATP5MF ATP5MGL ATP5MK ATP6V0D1 ATP6V1G2 ATP8B3 ATPAF2 ATXN3 ATXN7 AUP1 AURKB AURKC AXIN1 AZIN2 B3GNT5 BACE1 BACE2 BACH1 BAG1 BAG2 BATF3 BCL2L11 BCL2L14 BCL7B BEX1 BEX2 BEX3 BIN1 BIVM BLOC1S1 BLOC1S6 BMP1 BMP6 BMPER BNIP2 BOC BRCA2 BRIP1 BSCL2 BTK BUB1B C11orf86 C14orf93 C15orf40 C17orf113 C19orf12 C1orf74 C2orf76 C3orf38 C4orf36 C4orf46 C5AR1 C8orf88 CA5B CALHM6 CAMK1 CAMK1D CAMK1G CAMK2B CANX CAPZB CARD6 CARD9 CASP5 CASP7 CATIP CATSPER1 CBR3 CCDC117 CCDC138 CCDC146 CCDC170 CCDC69 CCDC88B CCL5 CCN1 CCNYL1 CCR7 CD2 CD300C CD300LB CD300LD CD37 CD38 CD40 CD58 CD6 CD7 CD70 CD99L2 CDC20 CDC25B CDC42 CDC42SE1 CDCA7L CDK16 CDK18 CDK2 CDKN3 CDYL CEACAM21 CEACAM3 CENATAC CENPM CENPU CEP164 CEP43 CEP55 CFAP119 CFAP418 CFAP54 CFAP57 CFB CFLAR CGAS CGGBP1 CGNL1 CGRRF1 CHD1L CHEK2 CHRAC1 CHRNE CHST10 CHST13 CHST15 CIAO2A CKAP4 CLIC1 CLUL1 CMPK2 CMTM6 CNKSR3 CNOT7 CNTRL CNTROB COL25A1 COMMD5 COPE COPS4 COQ2 COQ4 CORO1A CORO1B CORO7 COTL1 COX14 COX17 COX20 CPEB2 CPNE2 CR1L CREB1 CREG2 CRIP1 CRLF2 CRYZL1 CSF3 CSRNP1 CST6 CSTB CSTF2 CUL1 CUTC CYP20A1 CYRIB DAPK1 DBI DCAF11 DCP2 DCUN1D1 DDAH1 DDAH2 DDT DDX19B DDX3X DDX46 DDX47 DEK DENND3 DENND4C DEPDC1B DEPP1 DERL1 DGKE DHTKD1 DHX58 DHX8 DIAPH2 DLGAP3 DMTN DNAAF1 DNAI3 DNAJC14 DNAJC17 DND1 DNHD1 DNM2 DOCK11 DOCK2 DPH6 DRAM1 DRC1 DRC10 DROSHA DSE DSTYK DTNBP1 DTX1 DUSP16 DUSP2 DYNC1LI1 DYNLT5 DZIP3 E2F6 E2F7 EBLN2 EBNA1BP2 ECSCR ECT2 EDEM1 EED EEF1AKMT2 EFR3A EHBP1L1 EHD3 EID3 EIF2AK2 EIF2S3 EIF5AL1 ELF2 ELF3 ELMOD1 EMC8 ENO3 ENOPH1 ENTPD6 ENTREP3 EPC1 EPHA10 EPS15 ERCC8 ERFE ERMAP ERO1A ESPL1 ESRRA ETFDH ETV3 EXOSC9 EYA2 FAAH FAH FAM107B FAM111A FAM135A FAM149B1 FAM162A FAM199X FAM20C FAM219A FAM228A FAM228B FAM234B FANCI FBXL3 FBXL8 FCAR FEZ1 FHL3 FIGN FIGNL1 FKBP1B FLACC1 FLYWCH2 FMNL2 FNBP4 FOXD4 FOXD4L1 FOXO1 FOXP1 FPR2 FSTL1 FUNDC1 FUT4 FXR1 FXYD2 FXYD5 G6PC3 GALNT3 GARIN4 GATA3 GATA5 GATD3 GBP2 GBP4 GCA GCHFR GEM GEMIN2 GIGYF2 GINM1 GJA4 GLOD4 GLRX2 GLTPD2 GLYCTK GMFB GNB4 GNE GNG2 GNPNAT1 GOLGA8A GON7 GORASP1 GP9 GPBP1 GPC4 GPC6 GPR31 GPR82 GPX3 GRHL1 GRK2 GSDMC GSDMD GSK3A GSTZ1 GTF2B GTF2E1 H1-4 H2AZ2 H3-3B HAAO HADHA HADHB HAPLN3 HCFC1 HEATR9 HEBP1 HECTD1 HECTD2 HELQ HERC3 HERPUD1 HES1 HFE HHAT HIF1A HIF3A HM13 HMGCS1 HMGXB4 HNRNPD HNRNPF HNRNPUL2 HOXD8 HPRT1 HSCB HSDL2 HTT HVCN1 ID2 IDH2 IDH3B IER2 IER5 IFNAR2 IFNL1 IFNW1 IFT122 IFT25 IGSF9 IKZF1 IKZF4 IL10RA IL12A IL13RA1 IL15RA IL1RAP IL27 IL3RA ILKAP ING2 INO80D INPP4B INSYN2A IQSEC1 IRF1 IRF2 IRF2BP1 IRF5 ISG20 ITGA9 ITGB3BP ITGB8 ITPK1 JADE3 JAK2 JARID2 JMJD7 KANSL1L KARS1 KAT2A KAT2B KATNA1 KCNA3 KCNAB2 KCNIP3 KCNK13 KCNK7 KCNMB1 KDM4C KDM7A KDM8 KIRREL1 KLF11 KLF16 KLF4 KLF6 KLF7 KLHDC8A KLHL15 KMT2B KNTC1 KPNA1 KPTN KSR1 LAMP3 LARGE1 LARP1B LARP4B LCMT2 LCORL LDLRAD3 LEAP2 LETMD1 LGALS12 LGI2 LHX2 LILRB1 LILRB2 LILRB4 LINGO3 LITAF LMNB1 LONRF2 LONRF3 LPAR6 LPCAT1 LPGAT1 LPL LRATD2 LRP8 LRRC37A3 LRRC45 LRRC58 LSP1 LSR LTA LTAP1 LUC7L2 LY6G5C LY75 LYPLA1 LYSET LYSMD2 MACO1 MAD2L1 MAF MAFK MAK MAN1B1 MAP1LC3B2 MAP3K7CL MAPK11 MAPKAPK3 MAPRE1 MAT2B MATCAP1 MAX MB21D2 MBNL3 MBOAT1 MBTPS2 MCM6 MCM9 MCMBP MCOLN2 MCOLN3 MCUB MECOM MECP2 MED11 MEF2B MEGF8 MEI1 MELK METRNL MFAP1 MFSD11 MGAM MGAT4B MICU3 MIEN1 MILR1 MLC1 MMRN1 MOCOS MORC3 MORN2 MOSPD1 MPI MPP3 MRPL15 MRPL32 MRPL48 MRPS11 MRPS14 MRPS22 MRRF MS4A2 MS4A7 MST1 MTCH2 MTIF2 MTMR4 MUC1 MXD1 MYCBP MYD88 MYLK2 MYO1A MYOZ1 N4BP1 N4BP2L1 NAA10 NAB2 NABP2 NALF1 NAPRT NCAPG NCAPG2 NCAPH NCOA7 NDC1 NDFIP2 NDUFAF7 NDUFB1 NDUFB10 NDUFB2 NDUFB4 NDUFC1 NDUFS3 NDUFS5 NECAP2 NECTIN3 NEDD1 NEMP1 NEMP2 NENF NEURL3 NFAM1 NFASC NFKBIZ NIPA1 NIPA2 NIPSNAP3A NKAP NKAPD1 NKD1 NLRP2 NMB NOCT NOL3 NR1D2 NR1H3 NR2F2 NR4A3 NRAP NRN1 NSUN4 NT5DC3 NT5E NTAQ1 NUAK1 NUBP1 NUDT6 NUP107 NUP205 NUP210 NUP37 NUPR1 OCEL1 OCRL OFD1 OGFR OOEP ORAI2 ORMDL2 OSCP1 OSTC OTUD1 OTUD4 OTUD6B OXNAD1 P3H2 PABIR2 PABPN1 PACSIN2 PALLD PAM16 PANK2 PAPPA PAQR8 PARL PARP12 PARPBP PAX2 PCLAF PCMT1 PCSK7 PCYOX1 PDE8A PDRG1 PDXK PEBP1 PEX10 PEX39 PGAP2 PHF6 PI4K2B PI4KB PIAS2 PIGA PIGM PIGU PIGV PIGX PIH1D2 PINX1 PIWIL4 PKN1 PLA1A PLA2G6 PLAUR PLCG2 PLEK2 PLEKHS1 PLK4 PMEL PNKD PNPO PNRC1 POGLUT1 POGLUT2 POLK POLR2G POLR2J3 POP1 POPDC2 PPFIA3 PPIA PPID PPIL4 PPM1K PPP1R15A PPP1R2 PPP1R21 PPP1R3E PPP2R2A PPP2R5A PPP4R2 PPTC7 PRAM1 PRDM5 PRDX4 PRKAR2B PROB1 PROCR PRORP PROSER3 PRPF18 PRPF38B PRPS1 PRR5 PSD PSEN2 PSMA2 PSMA3 PSMA4 PSMB10 PSMB6 PSMG2 PSTPIP1 PTGR2 PTPDC1 PTPMT1 PUS7 PWP2 PYM1 QDPR QTRT1 RAB13 RAB23 RAB7A RAB9B RABL2A RAD51D RAD9B RANGRF RAPGEF2 RAPGEF3 RARRES1 RASA4 RASGEF1B RASSF2 RBBP7 RBL1 RBM22 RBM23 RBM27 RBM34 RBM43 RBM45 RBM48 RCCD1 RCL1 RCN1 RCVRN RDH10 RELT REPS2 RET RFLNB RGS10 RGS19 RGS20 RHO RIF1 RILP RINL RIOK1 RIPK1 RMDN3 RMI2 RNASET2 RNF141 RNF144A RNF152 RNF166 RNF167 RNF181 RNF19B RNF214 RNF38 RPS6KA2 RPS6KC1 RRAGC RSAD2 RTF1 RTL8A RTN2 RUNX3 RUSC1 RWDD1 RXFP1 SACK1G SALL1 SAP18 SARNP SASH3 SASS6 SAT1 SATB1 SBSPON SCG3 SDC4 SDF2L1 SDHD SECTM1 SEMA3B SEMA4D SEMA5A SENP1 SEPSECS SEPTIN4 SEPTIN6 SERPINB6 SERPINB8 SERPINE2 SERPING1 SERTAD4 SETD3 SF3B6 SGMS1 SGPP2 SH3BP2 SH3BP4 SH3BP5 SH3GL2 SH3GLB2 SHANK1 SHISA4 SHMT1 SHOC2 SIAH1 SIK3 SIN3A SIVA1 SKIC8 SLC15A2 SLC15A4 SLC17A7 SLC24A4 SLC25A10 SLC25A11 SLC25A16 SLC25A28 SLC25A33 SLC25A34 SLC25A39 SLC26A9 SLC35A3 SLC35D3 SLC39A2 SLC43A3 SLC51A SLC68A1 SLC6A12 SLC71A1 SLC71A2 SLC75A1 SLC7A8 SLCO3A1 SLTM SMAD6 SMAD7 SMARCA1 SMC3 SMDT1 SMIM20 SMS SNAP29 SNAPC5 SNCG SNTB1 SNX20 SNX21 SNX3 SOCS1 SOCS2 SOX11 SPAG7 SPINDOC SPN SPTSSA SQOR SRFBP1 SRGAP3 SRR SRSF12 SRSF3 SSBP1 SSC5D SSTR2 ST3GAL6 ST7 STAG2 STAG3 STAMBP STK11IP STK40 STOX1 STRIP1 STX10 STX17 STX3 STX8 STXBP1 SUB1 SUMO3 SUMO4 SWAP70 SYAP1 SYNCRIP SYNE3 SYT5 TAB3 TAF1B TAF2 TAF5L TAF9 TAGLN TAGLN2 TAL1 TATDN3 TBC1D10C TBC1D22A TBC1D9B TBKBP1 TBX18 TBX19 TBX21 TCEA1 TCEAL7 TCEAL8 TCEAL9 TCERG1L TCTA TDRKH TEN1 TENT2 TENT4A TET2 TEX12 TFCP2L1 TFE3 TFEC TFIP11 THG1L TIFA TIMELESS TIMM10 TIMMDC1 TIMP2 TK1 TLK2 TLNRD1 TM4SF19 TMC6 TMEM131 TMEM14B TMEM171 TMEM187 TMEM39A TMEM42 TMEM50B TMEM63A TMEM71 TMPPE TMSB4X TMX2 TNFSF10 TNFSF12 TNFSF9 TNIP1 TNNT1 TNRC6A TOMM6 TOPBP1 TOR3A TOX4 TP63 TPX2 TRA2A TRADD TRAPPC10 TRAPPC2 TREML1 TRIM31 TRIM68 TRIP10 TRIP4 TRMT11 TRMT13 TRMT2B TRMT44 TRPM8 TSC22D3 TSEN15 TSLIG3A TSLIG3C TSNAX TSPAN33 TTC31 TTC39A TUBGCP3 TUBGCP5 TUSC3 TWF2 TXLNG TXNDC2 TXNL4B TXNRD2 U2AF1 UBA1 UBE2E1 UBE2F UBE2V1 UBN2 UCHL5 UIMC1 UNC79 UPF3B UPK3BL1 UQCRQ USP1 USP11 USP15 USP30 USP9X UST VAMP8 VAPA VEGFB VEZF1 VGLL3 VIPAS39 VPS26A VPS45 VPS9D1 VSIR WARS1 WAS WASF2 WASHC2A WBP1 WDFY2 WDHD1 WDR44 WDR5B WDR76 WTAP WWOX XBP1 XDH XIAP XPA XPNPEP2 XTBD1 YPEL3 ZBTB32 ZBTB46 ZC3H12D ZC3H7A ZC3HAV1 ZCCHC10 ZCCHC18 ZCCHC4 ZCWPW2 ZDHHC5 ZDHHC6 ZDHHC9 ZFAND2B ZFC3H1 ZFX ZHX1-C8orf76 ZIC2 ZMYM6 ZMYND15 ZNF215 ZNF24 ZNF26 ZNF326 ZNF385C ZNF397 ZNF428 ZNF467 ZNF487 ZNF488 ZNF596 ZNF628 ZNF654 ZNF66 ZNF664 ZNF668 ZNF800 ZNF85 ZNF865 ZNG1A ZNRF1 ZUP1
